Paper: PMC3500212
Source: Rummagene, which extracts columns of genes from supplementary tables. Genes are given as human symbols even where the study used another organism, and not in the table's order.

Column: 1471-2164-13-594-S1.doc-0-Associated_Gene_Name
Caption: Using the hg**1**  Additional file 1Molecular evidence for the bi-clonal origin of neuroendocrine tumor  Click here for file
Genes (34): AKT2 AMER1 ARAF AURKC BAX BCL2 BRD4 CDKN2D CEBPA CENPB CHEK2 COL4A5 COL4A6 COL5A3 COL6A1 COL6A2 EP300 ERCC2 ERCC6L ERG EWSR1 GATA1 GNAS GPC3 JAK3 MALT1 NF2 PDGFB RUNX1 SMAD2 SMAD4 SMARCB1 STK11 WAS

Column: 1471-2164-13-594-S1.doc-1-Genesymbol
Caption: Using the hg**1**  Additional file 1Molecular evidence for the bi-clonal origin of neuroendocrine tumor  Click here for file
Genes (9): BRCA2 CTNNB1 ERCC5 KIT KMT2A RB1 ROS1 SMAD4 TP53
